Paper: PMC13602368 (part 2 of 2)
Gene lists read by software from the paper's tables and supplementary files (Rummagene). Names were converted to human gene symbols, whatever the organism studied; row order is not kept.

Column: biolopen-15-062807-TableS6.xlsx-S6c-Supplemental_Table_S6c_Shared_chromosome_21-encoded_DEGs_between_1649_T21Fas_DEGs_and_8466_T21_DEGs_with_expression_corrected_by_fasudil
Genes (13): ADAMTS1 ADAMTS5 BACH1 DSCAM EVA1C GRIK1 HUNK KCNE2 MAP3K7CL MX1 RCAN1 TFF3 TRPM2

Column: biolopen-15-062807-TableS7.xlsx-S7a-Supplemental_Table_S7a_DEGs_identified_between_fasudil-treated_Eup_NPCs_and_untreated_Eup_NPCs
Genes (172): ABCA9 ABCG1 ABHD14B ABTB2 ACSS2 ACTA1 ACTL6B ADAMTS18 ADM ADORA2B AGBL2 AHNAK ALOX15 ANGPT1 ANO9 AP3B2 APLN APOE ARHGAP10 ARSJ ATCAY ATP6V1C2 ATP8B3 BMP4 CALB1 CDH7 CEACAM21 CHGA CHGB CHRNB2 CLEC18B CLEC19A COL23A1 COL4A3 COL6A3 CXCL2 CXCL5 CYBRD1 CYP1B1 CYP26C1 DCT DGKI DISP2 DLGAP3 DMBX1 DSP DUSP6 EGLN3 ELF4 EPOP ETV4 ETV5 F13A1 FBXL16 FGFBP3 FXYD5 GAS7 GBX2 GDAP1L1 GDF7 GJA4 GNG3 GPR20 GREM1 GXYLT2 HDC HES3 HS3ST5 IGFBP7 INA INHBB IRX2 ITGA2B KCNB1 KCNC1 KCNH7 KCNJ16 LMX1A LTBP2 MANEAL MAP7 MARCHF1 MCF2L2 MEIOB MLXIPL MMP24 MSX1 MTTP MYT1L NCAN NEFM NHLH2 NID2 NKAIN2 NMNAT2 NOL4 NOS2 NOTUM NPPB NRXN1 NSG2 NTRK2 OCA2 ODAD1 OLFM1 OLFML2A OLIG3 ONECUT3 PAX5 PAX8 PCDH15 PCDH19 PCSK9 PIEZO1 PLCL1 PLCXD3 PLEKHD1 PLP2 PLPPR1 POU6F2 PPM1H PRICKLE3 PRKCD PSMB8 PTPN5 PTPRE RALYL RARG RELN RHEX RUNDC3A SAMD5 SCG3 SCN3A SCN3B SCN4A SCRT1 SCRT2 SGPP2 SH2D3C SIM2 SLC18A3 SLC29A2 SLITRK1 SMOC2 SMPD3 SPRY1 SPRY4 ST6GALNAC5 STMN2 SVOP SYT5 TBC1D10C TBR1 THSD7A TKTL1 TLL2 TMEM145 TMEM151B TMEM196 TMEM198 TNFRSF12A TRH TTBK1 UNC13A VGF WNT1 WNT10B WNT2B WNT3A WNT4 XKR4

Column: biolopen-15-062807-TableS7.xlsx-S7c-Supplemental_Table_S7c_Shared_DEGs_between_1649_T21Fas_and_172_Eup_DEG_sets
Genes (63): ABTB2 ACTA1 ACTL6B ADAMTS18 ADM AHNAK ANGPT1 APLN ARSJ ATCAY BMP4 CEACAM21 CHGA CLEC19A COL23A1 COL4A3 COL6A3 CYP26C1 DCT DGKI DISP2 DMBX1 DSP FBXL16 FGFBP3 GDAP1L1 GDF7 INA INHBB KCNB1 LMX1A MMP24 MYT1L NCAN NID2 NOTUM NPPB OCA2 PCDH15 PIEZO1 PLP2 PSMB8 PTPN5 RUNDC3A SAMD5 SCG3 SCN3A SCN3B SCRT1 SGPP2 SIM2 SMPD3 STMN2 SVOP SYT5 TBR1 THSD7A TLL2 TNFRSF12A TRH UNC13A VGF WNT4

Column: biolopen-15-062807-TableS8.xlsx-S8a-Supplemental_Table_S8a_DEGs_identified_between_EGCG-treated_T21_NPCs_and_untreated_T21_NPCs
Genes (536): AARSD1 AASS ABLIM3 ACAP3 ACCS ACSM3 ACTA1 ACTBL2 ADAM12 ADAM19 ADAM32 ADAMTS13 ADAMTS14 ADAMTS16 ADAMTS2 ADGRA2 ADHFE1 ADM2 ADM5 AGAP5 AGAP6 AGAP9 AGER ALPK3 AMH AMY2B AMZ1 ANGPTL4 ANKRD36 ANKRD36B ANKZF1 ANO1 AP1G2 APBB3 APOE APOL6 AQP1 ARHGAP9 ARHGEF37 ARMH1 ARRDC2 ARSI ARX ASIC3 ASNS ASPHD2 ASS1 ATCAY ATG16L2 ATG9B ATP2A1 B3GNT9 BAAT BCL2L2-PABPN1 BGN BICC1 BNC1 BRICD5 BRME1 BST1 BTBD19 C21orf58 C2orf92 C5AR1 CA3 CAPRIN2 CARD11 CARNS1 CAV2 CBS CCDC14 CCDC150 CCDC154 CCDC191 CCDC3 CCDC57 CCNL2 CD109 CD44 CDCP1 CDH13 CDK10 CDK3 CDK5RAP3 CDKN2A CDKN2B CDRT4 CEACAM19 CELF3 CENATAC CFAP44 CHST15 CHSY3 CHTF18 CLDN15 CLDN6 CLK2 CLMN CLN8 CNIH3 CNN1 CNTN4 COL12A1 COL15A1 COL17A1 COL1A1 COL1A2 COL3A1 COL6A2 COL6A3 COLQ COPZ2 CORO6 CPE CPT1B CRACR2B CREB3L1 CRISPLD2 CRYBG1 CRYGS CSAD CSMD2 CSPG4 CTHRC1 CTSB CTSZ CX3CL1 CXCL1 CXCL11 CXCL12 CXCL6 CYGB DACT1 DCBLD1 DCC DCDC2 DDR2 DDX11 DDX39B DDX47 DDX5 DEPP1 DERL3 DES DIRAS2 DKK3 DLGAP1 DLL1 DMPK DMTF1 DNHD1 DPY19L2 DPYSL3 DUSP10 DYSF E2F8 EDIL3 EEF1A2 EFEMP1 EFHC1 EFNA1 ELFN2 ELK3 ELN EME1 EME2 EMILIN2 EPCAM ERFE EVA1A EYA4 F2RL1 FAAH FAM111A FAM114A1 FBLIM1 FBLN2 FBXL6 FERMT1 FKBP14 FN1 FOSB FOXD1 FOXS1 FSTL3 FUT4 GABBR1 GAL3ST1 GALNT10 GALNT15 GALNT5 GALNT6 GAS6 GATA6 GDF7 GDNF GIGYF1 GLI4 GLRX GLT8D2 GNA14 GNAO1 GNB3 GOLGA6L9 GOLGA8A GOLGA8B GPR135 GPR155 GPR173 GRB7 GRIA2 GRID2 GSDMB GSN GSTM2 GUCA1A GXYLT2 HEMK1 HEXD HFM1 HHIP HIC1 HMCN1 HNF1B HNRNPH1 HRH1 HSD3B7 HTRA1 HTRA3 IGFBP4 IGFBP7 IL18BP IL1R1 IL31RA INHBA INTS6L IRAK2 IRF6 IRF9 ITGA11 ITGB3 ITGB4 IVNS1ABP JAKMIP3 JCAD JMJD7-PLA2G4B KCNIP2 KCNJ12 KCNK6 KDELR3 KIAA1614 KIF18B KIFC2 KIT KLHL17 KLHL4 KRT19 KRT7 KRTCAP2 L3MBTL1 LAD1 LAG3 LENG8 LGR5 LIME1 LOC102724560 LOX LRRC15 LRRC32 LRRC46 LRRC56 LRRC66 LRRN4 LTB4R LTB4R2 LTBP2 LUC7L LUC7L3 LUM MAFB MAL MAMDC4 MAN2C1 MAP3K7CL MAPK13 MAPK15 MARCHF3 MATN3 MBP MCAM MDFI MEDAG MEGF9 MEIOB MEOX1 METTL17 MFNG MGLL MICAL2 MICALL2 MICOS10-NBL1 MMP11 MMP14 MMP2 MMP23B MMP24 MSH5 MT1E MUC20 MXRA8 MYH3 MYL5 MYLK MYO1D MYO5B MYOZ3 MYSM1 MZF1 NDOR1 NDUFA13 NIPAL4 NKAIN4 NKTR NKX3-1 NNMT NOP2 NPEPL1 NPFFR2 NPIPA1 NPIPB15 NPIPB4 NPPB NRIP3 NRXN3 ODAPH OGT OLFML2A OSMR PABPC1L PABPN1 PADI2 PAN2 PAPSS2 PAQR6 PARP6 PCDHGA1 PCK2 PCSK2 PDGFA PDLIM3 PDLIM4 PFAS PGGHG PGM2L1 PHGDH PIF1 PIK3IP1 PILRB PITX3 PLA2G6 PLA2R1 PLAAT3 PLAU PLAUR PLBD1 PLCH2 PLCL1 PLGLB2 PLOD1 PLPP4 PMEPA1 PNISR PNN PNPLA7 POLR2J2 POSTN PPARA PRKCB PROCR PRRT2 PRSS53 PSAT1 PTHLH PVR PYCARD QPCT RAB29 RAB31 RAB3B RAB3C RAB4B RAD54L RAI2 RAPGEFL1 RARG RASGRF2 RASGRP3 RBM25 RCN3 RDH5 RGS1 RHPN1 RIMKLB RND1 RNF135 RNF32 ROBO3 RPS17 RSKR S100A16 S100A6 SAP25 SAXO4 SCART1 SCNN1D SCRG1 SCT SEC14L2 SEC31B SELENOM SEMA7A SERPINB9 SFI1 SGCD SGSM3 SH2D3A SH3YL1 SHC4 SHISAL1 SIX2 SLC16A3 SLC1A1 SLC25A27 SLC25A34 SLC26A6 SLC29A2 SLC2A11 SLC30A4 SLC6A9 SLC7A11 SLCO2B1 SLCO4C1 SLITRK2 SLX1A SNRNP70 SOWAHB SPHK1 SPINK5 SPINT1 SPNS2 SPON2 SPPL2B SPRN SPSB1 SPTB SPTBN5 SPX SRSF5 SSC4D ST6GAL2 STAT5A STEAP3 STK17B STK36 STRADA SYNE3 SYNGAP1 TAF1C TEKTIP1 TENM1 TERT TFRC TGFBI THBS4 THSD1 TIMP2 TINAGL1 TLCD2 TM4SF1 TMBIM1 TMEM119 TMEM200A TMEM86A TNC TNFAIP8 TNFRSF10A TNFRSF10C TNFRSF10D TNFRSF11B TNFRSF19 TNFRSF25 TPPP TRIM17 TRIM47 TROAP TRPM2 TRPV2 TSNAXIP1 TSPAN2 TSPYL2 TTLL3 TUBA4A TUBGCP6 UBA7 UBAP1L UBASH3B UBTD1 UBXN11 UNC80 UVSSA VARS2 VEGFA VGLL4 VSTM4 VWA1 WARS1 WDR27 WDR90 WDR97 WNT10A WNT2B WNT8B WSB1 YJEFN3 YPEL2 ZBTB16 ZDHHC11 ZGPAT ZMAT1 ZNF23 ZNF365 ZNF449 ZNF469 ZNF497 ZNF692 ZNF738

Column: biolopen-15-062807-TableS8.xlsx-S8d-Supplemental_table_S8d_Shared_DEGs_between_548_T21EGCG_and_8175_T21_DEG_sets
Genes (369): AASS ABLIM3 ACAP3 ACSM3 ACTA1 ACTBL2 ADAM12 ADAM19 ADAM32 ADAMTS14 ADAMTS16 ADAMTS2 ADGRA2 ADHFE1 ADM2 ADM5 ALPK3 AMZ1 ANGPTL4 ANO1 AP1G2 APOE APOL6 AQP1 ARHGAP9 ARRDC2 ARSI ARX ASNS ASS1 ATG16L2 ATG9B ATP2A1 B3GNT9 BCL2L2-PABPN1 BGN BICC1 BNC1 BRICD5 BRME1 BST1 BTBD19 C21orf58 C5AR1 CARD11 CARNS1 CAV2 CCDC14 CCDC150 CCDC154 CCDC191 CCDC3 CCDC57 CD109 CD44 CDCP1 CDH13 CDK5RAP3 CDKN2A CDKN2B CDRT4 CEACAM19 CHST15 CHSY3 CHTF18 CLDN6 CLMN CLN8 CNIH3 CNN1 COL12A1 COL15A1 COL1A1 COL1A2 COL3A1 COL6A2 COL6A3 COPZ2 CPE CRACR2B CREB3L1 CRISPLD2 CRYBG1 CSMD2 CSPG4 CTSB CTSZ CX3CL1 CXCL1 CXCL11 CXCL12 CXCL6 CYGB DACT1 DCBLD1 DCC DCDC2 DDR2 DDX11 DEPP1 DERL3 DES DIRAS2 DKK3 DLGAP1 DLL1 DUSP10 DYSF E2F8 EDIL3 EEF1A2 EFEMP1 EFHC1 EFNA1 ELFN2 ELK3 EME1 EMILIN2 EPCAM ERFE EVA1A F2RL1 FAM114A1 FBLIM1 FBLN2 FERMT1 FKBP14 FN1 FOSB FOXS1 FSTL3 GALNT10 GALNT15 GALNT5 GALNT6 GAS6 GATA6 GDF7 GDNF GIGYF1 GLRX GLT8D2 GNA14 GNAO1 GOLGA8B GPR155 GRB7 GRID2 GSN GXYLT2 HEXD HFM1 HHIP HIC1 HMCN1 HNF1B HRH1 HSD3B7 HTRA1 HTRA3 IGFBP4 IGFBP7 IL1R1 IL31RA INHBA IRAK2 IRF6 IRF9 ITGA11 ITGB3 ITGB4 JCAD JMJD7-PLA2G4B KCNK6 KDELR3 KIF18B KIFC2 KIT KLHL4 KRT19 KRT7 LAD1 LENG8 LGR5 LOX LRRC15 LRRC32 LRRC46 LRRC66 LRRN4 LTB4R LTB4R2 LTBP2 LUM MAFB MAP3K7CL MAPK13 MAPK15 MARCHF3 MATN3 MBP MCAM MDFI MEDAG MEGF9 MEIOB MEOX1 MFNG MGLL MICAL2 MICALL2 MICOS10-NBL1 MMP14 MMP2 MMP23B MMP24 MSH5 MT1E MXRA8 MYL5 MYO1D MYO5B NIPAL4 NKAIN4 NKX3-1 NNMT NPFFR2 NPIPB15 NPPB NRIP3 NRXN3 ODAPH OLFML2A OSMR PADI2 PAN2 PAPSS2 PAQR6 PDGFA PDLIM3 PDLIM4 PFAS PGM2L1 PHGDH PIF1 PIK3IP1 PITX3 PLA2R1 PLAAT3 PLAU PLAUR PLBD1 PLCH2 PLCL1 PLGLB2 PLOD1 PLPP4 PMEPA1 PNPLA7 POSTN PPARA PRKCB PROCR PRRT2 PRSS53 PTHLH PVR PYCARD QPCT RAB29 RAB31 RAB3B RAB3C RAB4B RAD54L RARG RASGRF2 RASGRP3 RCN3 RGS1 RHPN1 RND1 ROBO3 S100A16 S100A6 SAP25 SAXO4 SCART1 SCRG1 SCT SEC14L2 SELENOM SEMA7A SERPINB9 SFI1 SGCD SH2D3A SHC4 SIX2 SLC16A3 SLC1A1 SLC30A4 SLC6A9 SLC7A11 SLCO2B1 SLITRK2 SOWAHB SPINT1 SPNS2 SPON2 SPRN SPSB1 SPTB SPTBN5 SPX SSC4D STAT5A STEAP3 STK17B SYNE3 SYNGAP1 TERT TGFBI THBS4 THSD1 TIMP2 TINAGL1 TLCD2 TM4SF1 TMBIM1 TMEM119 TMEM200A TMEM86A TNC TNFAIP8 TNFRSF10A TNFRSF10C TNFRSF10D TNFRSF11B TNFRSF19 TNFRSF25 TPPP TRIM47 TROAP TRPM2 TRPV2 TSNAXIP1 TSPAN2 TSPYL2 TUBA4A UBA7 UBAP1L UBASH3B UBTD1 UBXN11 UVSSA VARS2 VEGFA VWA1 WDR27 WDR90 WNT10A WNT8B YPEL2 ZBTB16 ZNF365 ZNF469 ZNF497 ZNF738

Column: biolopen-15-062807-TableS9.xlsx-S9a-Supplemental_Table_S9a_DEGs_identified_between_sphingosine-treated_T21_NPCs_and_untreated_T21_NPCs
Genes (448): ABCA12 ACSM3 ACTL6B ADAM12 ADAMTS14 ADCYAP1 ADCYAP1R1 ADD2 ADGRA2 AGAP2 AHNAK2 AHR ALCAM AMER2 AMIGO2 ANK1 AP3B2 APC2 APOE ARK2C ARSI ARSJ ASCL1 ASCL2 ASIC4 ASTN1 ATP1B2 BARHL2 BHLHE40 BMP6 BNC2 BRSK2 BTBD17 C22orf42 C6orf118 CABP7 CACNA2D2 CACNG4 CADPS CALCR CAMK2B CAMKV CARMIL3 CBFA2T3 CBLN1 CCDC177 CCDC74B CCNA1 CCNE2 CCSER1 CDH1 CDH11 CDH12 CDKN1A CDKN2B CEACAM1 CELF3 CELF4 CELF5 CEMIP CES3 CFAP210 CFAP91 CFAP95 CFH CHGA CHRNA3 CHRNA4 CHRNB2 CHRNB4 CHRND CLDN3 CLSTN2 CLVS2 CNGB1 CNIH3 CNMD CNTN2 COL12A1 COL13A1 COL1A1 COL1A2 COL26A1 COL3A1 COL4A1 COL5A1 COL6A3 COL8A1 COL9A1 CPA4 CPLX2 CPNE4 CREB3L1 CREG2 CRH CTNNA2 CXCL12 CYP26A1 CYP26C1 CYTL1 DACH2 DCC DCX DDC DIRAS2 DLC1 DLG2 DLL1 DLL3 DLX2 DNER DPP6 DPYSL5 DRAM1 DUSP26 DYSF E2F2 EBF2 EBF3 EBI3 ECEL1 ECM1 EDIL3 EHD2 ELAVL3 ELAVL4 ELFN2 EMILIN3 EML5 EMX2 EN2 EOMES EPAS1 EPS8L2 ERAP2 EXOC3L2 F2RL1 F2RL2 FAIM2 FAM111B FAM114A1 FAM181A FAM181B FAM43A FAM78B FBLN7 FBN3 FBXO43 FEZF2 FGF18 FGF5 FMN1 FN1 FNDC1 FNDC5 FOXC2 FREM1 FRMD7 FSTL5 FUT9 FXYD7 GABRB2 GADD45G GALNT5 GASK1A GASK1B GCNT3 GDAP1L1 GDF10 GDF15 GDF5 GDF6 GJD2 GNAO1 GNRH1 GPM6A GPR87 GREM1 GRIA2 GRM2 GRM3 GSTA1 GXYLT2 H2AC6 H2BC9 HAPLN1 HAS2 HES5 HHIP HPCAL4 HRK HSD11B2 HSPB8 HTR7 HYDIN IGFBP7 IGFL4 IGSF9 IL2RB IL31RA IL7R INA INHBA INPP5D INSM1 INSM2 IP6K3 ISLR ISLR2 ITGA11 ITGBL1 JCAD JPH4 KCNC1 KCNH5 KCNH8 KCNJ4 KCNJ9 KCNK2 KCNK5 KCNMA1 KCNN1 KCNQ2 KIF21B KIF5A KLF9 KLHDC8A KLHL14 KLHL4 KLLN LAG3 LGI2 LGR5 LHX5 LHX9 LMO2 LMX1B LOX LOXL4 LRAT LRRC10B LRRC4 LRRC55 LRRK2 LRRTM3 LTBP2 MANEAL MAP6 MAPK15 MAPT MCHR1 MICAL2 MLPH MMP13 MMP14 MMP2 MMP9 MPPED2 MTMR7 MVP MXRA5 MYO16 MYOCD MYOF MYRF MYT1 MYT1L NCAN NDNF NELL2 NEUROD4 NEUROG2 NHLH1 NHLH2 NKAIN1 NKD2 NKX2-1 NLGN3 NMNAT2 NMU NNAT NRK NRXN1 NRXN2 NSG2 NT5E NTRK2 NUP210 OLFM1 OLFM3 OLFML2A ONECUT1 OSBP2 P2RX3 PAMR1 PAPPA PAPSS2 PARM1 PAX5 PCDH8 PCSK1 PCSK2 PDGFRB PDIA2 PEX5L PGF PHF21B PHYHIPL PIK3IP1 PLAU PLEKHA6 PLPPR1 PMEL PODNL1 POLD4 POSTN PPP1R1A PREX2 PRICKLE1 PROCR PRPH PRRG3 PRSS23 PSD2 PTCHD4 PTGIS PTPN5 PTPRH PTPRO PTPRZ1 RAB3C RARB REEP1 RELN RGS1 RGS8 RHPN1 RIMKLA RIMS3 RIMS4 RIPPLY3 ROS1 RPE65 RRAD RTN1 RUNDC3A RUNX2 SAMD3 SCG3 SCN3A SCUBE1 SEMA3C SEMA5B SEPTIN3 SEZ6L SHD SHISA7 SIX1 SIX2 SLC16A3 SLC17A6 SLC1A2 SLC35F1 SLC4A10 SLC7A3 SLC8A2 SLFN13 SLIT1 SMOC1 SMOC2 SMPD3 SNAI2 SNCAIP SOWAHB SOX1 SOX21 SOX3 SOX8 SP140 SP8 SPAG6 SPOCK2 SRL SRPX2 SRRM3 SRRM4 SSC5D SSTR2 ST18 ST6GALNAC5 ST8SIA3 STEAP3 STMN2 STMN4 SVOP SYNE3 SYNPO SYP SYT4 SYT5 SYT7 SYT9 SYTL5 TAC1 TBR1 TBX18 TCEAL2 TGFB1 TGFBI TGFBR2 TGM2 TH THBD THBS2 TIGD3 TIMP4 TLCD3B TLR4 TMEM119 TMEM145 TMEM151B TMEM196 TMPRSS2 TNC TNFRSF10C TNFSF15 TP73 TRH TTBK1 TTYH1 UCP3 UNC13C UNCX VMO1 VSTM2A WFDC2 WNT2B WNT8B WSCD1 XKR7 ZCCHC12 ZIC1 ZIC3 ZIC4 ZMAT3 ZNF367 ZNF497 ZNF676

Column: biolopen-15-062807-TableS9.xlsx-S9e-Supplemental_table_S89e_Shared_DEGs_between_449_T21Sph_and_5127_T21_DEG_sets
Genes (244): ACSM3 ADAM12 ADAMTS14 ADCYAP1R1 ADD2 ADGRA2 AGAP2 AHNAK2 AHR ALCAM AMER2 AMIGO2 ANK1 ARSI ARSJ ASTN1 ATP1B2 BHLHE40 BMP6 BTBD17 C22orf42 C6orf118 CACNA2D2 CACNG4 CADPS CALCR CBLN1 CCDC177 CCDC74B CDH1 CDH12 CDKN1A CEACAM1 CELF4 CES3 CFAP210 CFAP91 CFH CLSTN2 CNIH3 CNMD COL12A1 COL13A1 COL1A1 COL26A1 COL4A1 COL5A1 COL8A1 COL9A1 CPA4 CREB3L1 CTNNA2 CXCL12 CYTL1 DCC DDC DIRAS2 DLC1 DLG2 DLX2 DPP6 DPYSL5 DYSF E2F2 EBF3 EBI3 ECEL1 EDIL3 EHD2 ELFN2 EMILIN3 EPAS1 EPS8L2 ERAP2 F2RL1 F2RL2 FAM111B FAM114A1 FAM181A FAM181B FBLN7 FBN3 FBXO43 FEZF2 FMN1 FN1 FNDC1 FOXC2 FREM1 FRMD7 GALNT5 GASK1B GCNT3 GDF10 GDF15 GDF5 GDF6 GNRH1 GPR87 GREM1 GXYLT2 H2AC6 H2BC9 HAPLN1 HES5 HHIP HPCAL4 HRK HSPB8 HTR7 HYDIN IGFBP7 IGFL4 IGSF9 IL31RA IL7R INA INHBA IP6K3 ISLR2 ITGA11 ITGBL1 JCAD KCNJ4 KCNK5 KCNMA1 KCNQ2 KIF5A KLHDC8A KLHL14 LHX9 LMX1B LOX LOXL4 LRAT LRRC10B LRRC4 LRRC55 LRRK2 LTBP2 MAP6 MAPK15 MICAL2 MMP13 MMP14 MMP2 MMP9 MVP MXRA5 MYOCD MYOF MYRF NELL2 NEUROG2 NKD2 NKX2-1 NLGN3 NMU NRK NRXN2 NSG2 NT5E NTRK2 OLFM1 OLFM3 OLFML2A PAMR1 PAPPA PAPSS2 PARM1 PCDH8 PCSK2 PDIA2 PIK3IP1 PLEKHA6 PODNL1 POLD4 PREX2 PRICKLE1 PROCR PRRG3 PRSS23 PTGIS PTPRH PTPRZ1 REEP1 RGS8 RHPN1 RIPPLY3 ROS1 RRAD RUNDC3A RUNX2 SEMA5B SEZ6L SIX1 SIX2 SLC16A3 SLC7A3 SLC8A2 SLFN13 SP140 SPAG6 SPOCK2 SRL SSC5D SSTR2 ST6GALNAC5 ST8SIA3 STEAP3 STMN2 STMN4 SYNE3 SYNPO SYT4 SYTL5 TAC1 TBX18 TGFB1 TGFBI TGFBR2 TGM2 TH THBD THBS2 TLR4 TMPRSS2 TNC TNFSF15 TP73 TTBK1 TTYH1 UNC13C VMO1 WNT2B WNT8B ZCCHC12 ZIC1 ZIC3 ZIC4 ZMAT3 ZNF367 ZNF497 ZNF676

Column: biolopen-15-062807-TableS10.xlsx-S10a-Supplemental_Table_S10a_DEGs_identified_between_apigenin-treated_T21_NPCs_and_untreated_T21_NPCs
Genes (79): ADAMTS5 ADGRF5 ANKRD44 ANLN APCDD1 ATP1A2 ATP8B1 CALB2 CCNE2 CEACAM19 CENPE CNTN4 COL2A1 COL5A3 CPNE7 CRHBP CYP1B1 DDIT4 EDN1 EMID1 EXO1 FBLN2 GAL GDF10 GDNF HAS2 HCFC1R1 HELLS HHIP HNF1B IGDCC3 IGSF10 IL32 ITGA8 ITIH5 KCNH1 KISS1 KRT80 LAMA4 LRRTM4 LTBP1 MAP3K7CL MET MGLL MME MMRN1 MRC2 MSX2 MT2A MXRA5 MYBL1 NPPB NTN4 OSR1 PADI2 PBK PCDHGB7 PIK3IP1 PLTP PTH1R RASL11B SFRP1 SFRP2 SGK1 SIAE SIM2 SLIT3 SMOC2 SPARCL1 STK32B TFAP2C TMEM132C TMEM156 TNNT2 TRAPPC6A TRIL TRIM58 TRPV2 WLS

Column: biolopen-15-062807-TableS10.xlsx-S10b-Supplemental_Table_S10b_DEGs_identified_between_isoxsuprine-treated_T21_NPCs_and_untreated_T21_NPCs
Genes (8): ABCG1 AMER2 CTDSP2 DAAM2 EPAS1 PTPRQ SGO2 SLC6A9

Column: biolopen-15-062807-TableS11.xlsx-S11a-Supplemental_Table_S11a_DEGs_identified_between_EGCG-treated_Eup_NPCs_and_untreated_Eup_NPCs
Genes (8): ANKRD1 CCDC152 CCN1 CCN2 FOS KLF10 LRIF1 TFRC

Column: biolopen-15-062807-TableS11.xlsx-S11b-Supplemental_Table_S11b_DEGs_identified_between_apigenin-treated_Eup_NPCs_and_untreated_Eup_NPCs
Genes (30): ADAM12 AHRR CCKBR CD44 CDH13 CDH5 CNR1 COL13A1 CYP1B1 DYSF GAP43 GREM1 IFITM1 ITGA11 LRAT MLPH NDRG1 PDP1 PHLDA1 RUNX1 RUNX2 S100A6 SCG2 SORCS2 SPON1 SPP1 TIPARP TM4SF18 TNC XKR5

Column: biolopen-15-062807-TableS11.xlsx-S11d-Supplemental_Table_S11d_DEGs_identified_between_isoxsuprine-treated_Eup_NPCs_and_untreated_Eup_NPCs
Genes (610): AASS ABCA1 ABCC5 ABCD4 ACAP3 ACOT13 ACTG1 ADAM9 ADAMTS13 ADAMTS7 ADK ADO AGAP6 AGAP9 AMDHD2 AMH AMZ2 ANO4 ANO8 ANOS1 ANXA1 ANXA11 ANXA2 ANXA5 AP3B2 APBB3 APC2 APOE ARCN1 ARF1 ARF4 ARFGAP1 ARHGAP29 ARHGAP33 ARPC2 ARPC3 ARVCF ASIC3 ASS1 ASTN1 ATF3 ATG3 ATP5F1E ATP6V0E1 ATP6V1D ATP6V1E1 ATXN7L1 B2M B3GAT1 B4GALNT4 BRD7 BSN BST1 BTBD17 BTF3 BTG3 C14orf119 C17orf58 C19orf53 C1QBP C21orf58 C3orf38 C6orf118 CACNB4 CALD1 CALM3 CALU CAP1 CAPG CAV2 CBX4 CC2D1A CCDC136 CCDC191 CCDC57 CCN1 CCNB1IP1 CCNL2 CD151 CD248 CD99 CDC42 CDK10 CDK20 CDK5RAP3 CDKN1A CEBPB CENATAC CENPH CERK CFL1 CHCHD10 CHMP4B CHSY1 CHTF18 CIRBP CITED2 CKS2 CLDN6 CLTA CNN1 CNN3 CNTN2 CNTN4 COA6 COA7 COL4A5 COL4A6 COL7A1 COL9A1 COLGALT1 COPA COPB2 COPS2 COPS3 CORO1C COX6B1 COX7A2L COX7B CPPED1 CRABP1 CRABP2 CRAMP1 CRB2 CRK CSAD CSRNP1 CSRP2 CUL9 CWC15 CYB5R2 CYCS CYTH2 D2HGDH DBF4B DCAF8 DCX DDX11 DDX17 DDX39B DENND6B DGCR8 DGKQ DIAPH3 DMPK DNAH6 DNAJB1 DNAJC1 DNAJC7 DNER DNHD1 DOK3 DOT1L DSTN DTX3 DUSP1 DUSP23 DYNC1LI2 DYNLL1 EAPP EBLN2 ECM1 EEF1A1 EEF2 EFEMP1 EGLN2 EIF2A EIF2S2 EIF3F EIF3H EIF3I EIF4E2 EIF4EBP1 EIF4H EIPR1 ELP4 EME2 EMP1 ENGASE ENOSF1 EPHA4 EPS8 ESPL1 F10 F2RL1 FAM114A1 FAM181A FAM181B FAM216A FAM229A FASTK FBXL5 FCF1 FCGBP FDFT1 FERMT2 FGFBP3 FHIP1B FHL1 FHL2 FILIP1 FILIP1L FKBP14 FKBP7 FNDC4 FNDC5 FSTL1 FTH1 FYTTD1 GABBR1 GAMT GASK1B GBP1 GDF15 GGA3 GIGYF1 GNB3 GNG11 GNG12 GNG5 GNL2 GOLGA5 GOLGA6L9 GOLGA8A GOLGA8B GPC4 GPR173 GPX8 GRIP2 GTF3A GTF3C3 GYPC HACD1 HCN3 HDGF HEBP1 HEXD HIGD1A HLA-E HNRNPC HNRNPH1 HPCAL4 HSP90AA1 HSP90B1 HSPB8 HTRA1 IAH1 IER2 IFT57 IGSF9 IL13RA1 IL13RA2 IL18BP IMMP2L IMPDH2 INTS12 INTS13 INTS3 IRF1 ITGA7 ITM2B ITPR3 JDP2 JMJD7-PLA2G4B JPH2 JRK JUND KCMF1 KCP KCTD10 KIF18B KIFC2 KLHDC8A KLHL17 KMT2B KRT8 L3MBTL1 LAG3 LEMD1 LENG8 LGALS1 LGI2 LHX9 LIMA1 LIMS1 LIN52 LMBR1L LMO2 LONRF2 LPAR2 LRRC59 LRRN2 LRRTM3 LSM12 LUC7L MAMDC4 MAN2C1 MAP6 MAPK11 MAPK15 MAPK8IP3 MAPKAP1 MASP2 MAT2A MATCAP1 MAU2 MEGF6 MEIS1 MGAT5B MICAL1 MICU1 MIF MIMS2 MMADHC MMP2 MOCS3 MORN1 MROH6 MRPL17 MRPL28 MRPL33 MRPL38 MRPS15 MSX2 MTHFD2 MXRA7 MYL12A MYL12B MZF1 NACA NBEAL2 NBPF12 NCBP3 NDOR1 NDUFA12 NDUFAF2 NECAP2 NFE2L3 NHLRC3 NIFK NKAP NKTR NLGN3 NME4 NOP2 NOP53 NPDC1 NPHP4 NPIPA1 NPM1 NRP1 NSA2 NTAN1 OCIAD2 OGT OLFM1 OLFM2 OPCML OST4 P3H2 PABIR2 PABPC1 PABPC1L PAN3 PARP6 PASK PDIA3 PDLIM1 PDLIM3 PEA15 PFDN1 PFDN4 PFN2 PGLS PHAX PHF1 PHF5A PHYKPL PICALM PIDD1 PIF1 PIGG PILRB PJA2 PLAGL1 PLAT PLCH1 PLEKHA6 PLEKHG5 PLIN3 PLS3 PLXNB1 PMP22 POGLUT3 POLE POMT1 PPFIA4 PRDX1 PROCA1 PRR13 PRRT2 PRSS23 PSENEN PSMD7 PSMG1 PTPRA PTTG1 PXDC1 PYCR1 QPRT QTGAL RAB13 RAB31 RAB6A RAB7A RAD9A RAI14 RAPGEFL1 RBM5 RFLNB RGS1 RHNO1 RHOB RHOF RHOQ RHOT2 RHPN1 RNF181 ROBO3 RPF1 RPL10A RPL12 RPL13A RPL14 RPL19 RPL23A RPL24 RPL27 RPL27A RPL29 RPL3 RPL30 RPL32 RPL35A RPL37 RPL4 RPL5 RPL6 RPL7L1 RPL8 RPS11 RPS19 RPS2 RPS24 RPS4X RPS6 RPS7 RRAS2 RSL1D1 RSU1 RTF1 S100A16 S100A6 SARM1 SBDS SCART1 SCN1A SCNN1D SCUBE1 SDC2 SDHB SEL1L3 SEMA3C SEMA5B SEMA6A SEMA6D SERF2 SERP1 SERPINE2 SETD1A SEZ6 SF3B6 SFI1 SFMBT2 SFSWAP SGSH SH2B1 SH3BGRL3 SH3BP2 SIRT7 SKP1 SLC15A2 SLC25A29 SLC25A5 SLC35F2 SLC6A16 SLX1A SMARCD2 SNAPC4 SNRPB2 SNRPD2 SNX3 SPAG17 SPARC SPG21 SPG7 SPPL2B SPTBN4 SRPX SSH2 SSR3 STAMBP STARD9 STIP1 STK17A STK24 STK36 STMN1 STOM STRIP2 STX1B STX8 STYXL1 SYAP1 SYNGAP1 SYT4 SZT2 TAF1C TAF9 TAGLN2 TARS1 TAS2R19 TBL2 TCEAL7 TCIM TDRP TELO2 TENM1 TENT5B TEPSIN TFPI2 THBS2 TIMM23 TKT TMBIM1 TMED10 TMED2 TMEM158 TMEM179 TMEM9B TMPRSS5 TMSB10 TNFRSF12A TNFRSF13C TNFRSF21 TNFRSF25 TNNC1 TNRC18 TP53RK TPM2 TPM4 TPST1 TPT1 TRAF1 TRAM1 TRIM66 TROAP TRPC4 TSC1 TSNAXIP1 TSPO TSPOAP1 TTLL3 TUBB6 TUBGCP6 TWF2 TXNDC12 UBE2D2 UBXN11 UVSSA VAMP5 VARS2 VDAC1 VIM VMP1 VTA1 VTI1A VWA1 WDR1 WDR19 WDR27 WDR6 WDR90 WNT2B XKR7 XTBD1 YBX3 YIPF5 YJEFN3 YWHAQ ZCCHC18 ZCRB1 ZFYVE26 ZMAT1 ZNF224 ZNF331 ZNF337 ZNF512B ZNF692 ZNF821
